Paper: PMC11830007
Gene lists read by software from the paper's tables and supplementary files (Rummagene). Names were converted to human gene symbols, whatever the organism studied; row order is not kept.

Column: 41421_2025_773_MOESM1_ESM.pdf-11-Type_Protein_name
Genes (6): TADA2A, SP1, GTF2H2, GTF2H3, MED4, KAT2A

Column: 41421_2025_773_MOESM1_ESM.pdf-15-TP73EGR1BCL6
Genes (12): AATF, STAT3, IRF1, ESR1, SMAD4, ETS1, FHL2, NUPR1, TSC22D3, ING1, PAX5, SMAD2

Column: 41421_2025_773_MOESM1_ESM.pdf-16-TBPTP63
Genes (17): HSF1, SMAD3, CEBPD, CDX2, SP3, NR1I2, SREBF1, TWIST1, MYB, CREM, GLI1, CREB1, ETS2, CIITA, HDAC1, PPARG, NFYA

Column: 41421_2025_773_MOESM1_ESM.pdf-17-MED4
Genes (23): CHD3, ATXN7, POLR1B, CDC73, SUPT3H, RTF1, TRIM28, CBX3, TAF9, MMS19, SIN3A, POLR1C, GTF2H3, CEBPZ, GTF2H4, POLR1E, USP22, TCEA1, MED1, RB1CC1, GTF3C1, PSMD10, SP1

Column: 41421_2025_773_MOESM1_ESM.pdf-17-Unnamed_0
Genes (23): DDIT3, CREBBP, NGFR, WRN, ERCC4, NFKB1, TERF2, NFKBIA, ATG5, BCL2, CEBPB, CREB1, PTGS2, ATF4, GCLC, FAS, SOCS2, CDKN2B, MXD1, SIRT6, MAPK8, CDKN1A, TBP

Column: 41421_2025_773_MOESM1_ESM.pdf-17-Unnamed_2
Genes (19): RELA, TP53, FOXO3, AR, ATF4, STAT1, ATF2, SP1, MYCN, EP300, IRF1, ABL1, ATM, FOS, NFKB1, CREBBP, TFAP2A, PML, E2F1
